Paper: PMC5991658
Gene lists read by software from the paper's tables and supplementary files (Rummagene). Names were converted to human gene symbols, whatever the organism studied; row order is not kept.

Column: pbio.2005069.s005.docx-0-Human_Ortholog
Caption: transporters (zipt) and assigned numbers corresponding to the most similar human genes (Fig 1C, **S1 Table**)  Nomenclature for C. elegans ZIPT proteins.ZIPT, ZRT- and IRT-like protein transporter.(DOCX)  Click here for additional data file
Genes (5): SLC39A1, SLC39A11, SLC39A13, SLC39A7, SLC39A9
